Source: Rummagene, which extracts columns of genes from supplementary tables. Genes are given as human symbols even where the study used another organism, and not in the table's order.

Genes (1163): A1BG, A1CF, A2M, AADAC, AARS1, ABAT, ABCB11, ABCD3, ABCF1, ABHD14B, ACAA1, ACAA2, ACACB, ACAD11, ACADM, ACADS, ACADSB, ACADVL, ACAT1, ACAT2, ACBD5, ACLY, ACO2, ACOT1, ACOX1, ACOX2, ACSF2, ACSF3, ACSL1, ACSL5, ACSM2A, ACSM2B, ACSM3, ACSM5, ACSS2, ACSS3, ACTA2, ACTB, ACTBL2, ACTN1, ACTN4, ACTR2, ACTR3, ACY1, ADAM21, ADD1, ADH1A, ADH1B, ADH1C, ADH4, ADH5, ADH6, ADH7, AFG3L2, AFMID, AGL, AGMAT, AGPAT2, AGXT, AHCY, AHNAK, AHSG, AIFM1, AK2, AK3, AK4, AKR1A1, AKR1C1, AKR1C2, AKR1C3, AKR1C4, AKR1D1, AKR7A3, AKR7L, ALAD, ALB, ALDH18A1, ALDH1A1, ALDH1B1, ALDH2, ALDH3A2, ALDH4A1, ALDH5A1, ALDH6A1, ALDH7A1, ALDH8A1, ALDH9A1, ALDOA, ALDOB, ALG5, AMBP, ANK1, ANK3, ANPEP, ANXA4, ANXA5, ANXA6, ANXA7, AOC3, AOX1, AP1B1, AP1G1, AP2A1, AP2A2, APCS, APMAP, APOA1, APOB, APOC1, APOD, APOE, APOH, APOL2, APOL3, APRT, ARCN1, ARF3, ARF4, ARF6, ARG1, ARHGDIA, ARID1B, ARL6IP1, ARL8B, ARPC2, ARPC4, ASAH1, ASGR1, ASGR2, ASL, ASPH, ASS1, ATAD5, ATIC, ATP1A1, ATP1B1, ATP2A2, ATP2B2, ATP5F1A, ATP5F1B, ATP5F1C, ATP5F1D, ATP5ME, ATP5MG, ATP5MJ, ATP5MK, ATP5PB, ATP5PD, ATP5PO, ATP6V1A, BAAT, BASP1, BAZ1A, BAZ1B, BCAP31, BCKDHA, BCKDK, BDH1, BDP1, BGN, BHMT, BHMT2, BLVRB, BPHL, BRD8, C1QBP, C2CD2L, C3, C4A, C4B, C4BPA, C5, CA1, CALD1, CALM2, CALR, CALU, CAMK2G, CAND1, CANX, CAP1, CAPNS1, CAPZA1, CAPZB, CARHSP1, CAT, CAVIN1, CAVIN2, CAVIN4, CBR1, CBS, CBX3, CCT2, CCT3, CCT4, CCT5, CCT6A, CCT7, CCT8, CD14, CD163, CD59, CD81, CD99, CDC42, CDH1, CDS2, CERS2, CES1, CES2, CFB, CFH, CFL1, CHCHD3, CHRD, CISD1, CISD2, CKAP4, CLINT1, CLPTM1, CLTA, CLTB, CLTC, CLU, CMBL, CMPK1, CNDP2, CNN3, CNP, CNPY2, COA3, COASY, COL1A1, COL1A2, COL4A1, COL4A2, COL6A1, COL6A2, COL6A3, COMT, COPA, COPB1, COPB2, COPG1, COQ5, COQ6, COQ9, CORO1A, COX4I1, COX5A, COX5B, COX6B1, COX6C, COX7A2, COX7B, COX7C, COXFA4, CP, CPNE3, CPS1, CPT1A, CPT2, CRYL1, CRYZ, CSRP1, CTH, CTNNA1, CTNNB1, CTNND1, CTSB, CTSD, CTTN, CYB5A, CYB5R1, CYB5R3, CYBB, CYC1, CYP27A1, CYP2A6, CYP2C19, CYP2C8, CYP2C9, CYP2D6, CYP2D7, CYP2E1, CYP3A4, CYP4F11, CYP4F2, CYP4F3, CYP8B1, DAD1, DARS1, DBNL, DBT, DCD, DCN, DCPS, DCTN1, DCTN2, DCXR, DDOST, DDRGK1, DDX1, DDX17, DDX39B, DDX3Y, DDX5, DECR1, DECR2, DEFA1, DERL1, DHCR24, DHCR7, DHRS1, DHRS4, DHRS7, DHTKD1, DHX9, DIABLO, DIAPH1, DLAT, DLD, DLST, DMGDH, DNAJA1, DNAJA2, DNAJA3, DNAJB4, DNAJB9, DNAJC3, DNAJC7, DNM2, DNPH1, DPM3, DPT, DPYD, DPYS, DPYSL2, DSP, DUSP3, DYNC1H1, DYNLL2, ECH1, ECHDC3, ECHS1, ECI1, ECI2, EEF1A1, EEF1B2, EEF1D, EEF1G, EEF2, EFHD1, EFTUD2, EGFR, EHD1, EHD3, EHD4, EHHADH, EIF2S1, EIF3B, EIF3CL, EIF3E, EIF3F, EIF3I, EIF4A1, EIF4A2, EIF4B, EIF4G1, EIF5, EIF5A, EIF5AL1, EIF6, ELOB, EMD, EMILIN1, EML4, ENO1, ENO3, ENTPD5, EPB42, EPHX1, EPHX2, EPRS1, ERCC4, ERGIC1, ERLIN1, ERLIN2, ERP44, ESD, ESYT1, ETFA, ETFB, ETFDH, EVA1A, EZR, F9, FABP1, FAH, FAM120A, FAM13B, FAM162A, FARP1, FASN, FBN1, FBP1, FCGR2B, FDX1, FECH, FERMT3, FGA, FGB, FGG, FH, FIS1, FKBP2, FKBP4, FKBP8, FLNA, FLNB, FMO3, FMO5, FN1, FTCD, FTH1, FUS, G3BP2, GALE, GALK1, GALNT2, GALT, GAMT, GANAB, GAPDH, GATD3, GATM, GBE1, GC, GDA, GFPT1, GFUS, GGCX, GLDC, GLUD1, GLYAT, GLYCTK, GNAI2, GNAI3, GNB1, GNB2, GNB4, GNE, GNMT, GORASP2, GOT1, GOT2, GPD1, GPI, GPNMB, GPT2, GPX1, GPX4, GRHPR, GRPEL1, GSN, GSR, GSTA1, GSTK1, GSTM1, GSTM2, GSTM3, GSTM4, GSTO1, GSTT1, GYS2, H1-1, H1-3, H1-4, H2AC18, H2AC4, H2AZ1, H2BC11, H2BC13, H2BC18, H2BC5, H3-3A, H3-5, H3C15, H4C1, H6PD, HACD2, HACD3, HADH, HADHA, HADHB, HAGH, HAO2, HBG1, HDLBP, HEBP1, HGD, HHAT, HIBADH, HIBCH, HINT1, HINT2, HIVEP2, HLA-A, HLA-B, HLA-C, HLA-DRA, HMGB1, HMGCL, HMGCS1, HMGCS2, HMOX1, HMOX2, HNRNPA1, HNRNPA2B1, HNRNPA3, HNRNPAB, HNRNPC, HNRNPD, HNRNPF, HNRNPH1, HNRNPH2, HNRNPH3, HNRNPK, HNRNPM, HNRNPU, HOGA1, HOOK1, HP, HPD, HPGD, HPX, HRG, HSD11B1, HSD17B10, HSD17B11, HSD17B12, HSD17B13, HSD17B2, HSD17B4, HSD17B6, HSDL2, HSP90AA1, HSP90AB1, HSP90B1, HSPA1A, HSPA4L, HSPA5, HSPA8, HSPA9, HSPB1, HSPD1, HSPE1, HSPG2, HYOU1, IARS2, ICAM2, IDH1, IDH2, IDH3A, IER3IP1, IFITM3, IGL, ILK, IMMT, INHBE, IQGAP2, ITGA1, ITGB1, ITIH2, ITIH4, IVD, JUP, KARS1, KHDRBS1, KHK, KHSRP, KMO, KPNB1, KRTCAP2, L2HGDH, LACTB, LAMA5, LAMC1, LAMP1, LASP1, LCP1, LDHA, LDHB, LDHD, LETM1, LGALS1, LGALS4, LIMS1, LMAN1, LMAN2, LMNA, LMNB1, LMO7, LONP1, LPCAT3, LPP, LRP1, LRPPRC, LRRC40, LRRC47, LRRC59, LSS, LTF, LUM, M6PR, MAGT1, MAOA, MAOB, MAP2K1, MAP2K2, MAP3K21, MAP4, MAPK6, MARCKS, MAT1A, MAT2A, MAT2B, MATK, MATR3, MAVS, MBNL1, MCCC1, MCCC2, MDH1, MDH2, MGLL, MGST1, MGST2, MIA2, MIA3, MIMS2, MLEC, MMAA, MMUT, MOGS, MOV10, MPO, MPST, MSMO1, MSN, MT-ATP6, MT-ATP8, MT-CO2, MT-CO3, MT1M, MTARC2, MTCH2, MTHFD1, MTHFS, MTTP, MTX2, MVK, MYH10, MYH11, MYH14, MYH9, MYL12B, MYL6, MYO1B, MYO1C, NACA, NADK2, NAMPT, NANS, NAP1L1, NAPA, NAT8, NDRG2, NDUFA10, NDUFA13, NDUFA6, NDUFA7, NDUFA8, NDUFA9, NDUFAB1, NDUFB1, NDUFB10, NDUFB3, NDUFB4, NDUFB7, NDUFB9, NDUFC2, NDUFS1, NDUFS2, NDUFS3, NDUFS4, NDUFS5, NDUFS8, NDUFV1, NDUFV2, NIPSNAP1, NIT2, NME1, NME2, NNMT, NNT, NOMO2, NONO, NPM1, NQO2, NSF, NSFL1C, NUCLEOLIN, NUDT21, NUP205, NUP43, NXPE4, NYNRIN, OGDH, OGDHL, OPLAH, ORM1, OSBP, OSTC, OTC, OTOP2, P4HB, PA2G4, PABPC1, PABPC4, PACSIN3, PAH, PALM3, PALMD, PAPSS2, PC, PCBP1, PCBP2, PCBP3, PCCA, PCCB, PCK1, PCK2, PCYOX1, PCYT2, PDCD6IP, PDHA1, PDHB, PDIA3, PDIA4, PDIA5, PDIA6, PDLIM5, PDXK, PEBP1, PECR, PEMT, PEX11G, PEX19, PFKL, PFN1, PFN2, PGAM1, PGAM5, PGK1, PGM1, PGRMC1, PGRMC2, PHB1, PHB2, PHGDH, PHKB, PHYHD1, PHYKPL, PICALM, PIPOX, PITPNB, PKLR, PLAA, PLEC, PLG, PLIN3, PLS3, PNPO, PON1, PON2, PON3, POR, POTEJ, PPA2, PPIA, PPIB, PPP1CA, PPP1CB, PPP1CC, PPP2R1A, PPP6R2, PRDX1, PRDX2, PRDX3, PRDX4, PRDX5, PRDX6, PRELP, PRKAA1, PRKAA2, PRKAB2, PRKAG1, PRKAR1A, PRKAR2A, PRKCSH, PRPF19, PRPS1, PRXL2A, PSAP, PSAT1, PSMA5, PSMB1, PSMB5, PSMC1, PSMC2, PSMC3, PSMC4, PSMC5, PSMC6, PSMD1, PSMD11, PSMD13, PSMD14, PSMD2, PSMD4, PSMD5, PSMD6, PSMD7, PSME2, PTBP1, PTGES3, PTGR1, PTRH2, PXMP2, PYGL, PYM1, QDPR, RAB10, RAB11B, RAB14, RAB18, RAB1B, RAB2A, RAB2B, RAB5C, RAB7A, RAB8A, RAB8B, RAC1, RACK1, RAD23B, RAN, RAP1A, RAP1B, RARS1, RBBP4, RBBP7, RBM14, RBM26, RBMX, RBP4, RCN1, RDH11, RDH14, RDH16, REEP5, REEP6, RELA, RHOA, RIDA, RMDN3, RNH1, RPL10, RPL10A, RPL10L, RPL11, RPL12, RPL13, RPL14, RPL15, RPL17, RPL18, RPL18A, RPL19, RPL22, RPL23, RPL26L1, RPL27, RPL27A, RPL29, RPL3, RPL30, RPL32, RPL35, RPL36AL, RPL4, RPL5, RPL6, RPL7, RPL7A, RPL8, RPL9, RPLP0, RPLP2, RPN1, RPN2, RPS11, RPS13, RPS14, RPS15, RPS16, RPS17, RPS18, RPS19, RPS2, RPS20, RPS23, RPS25, RPS27A, RPS27L, RPS29, RPS3, RPS3A, RPS4X, RPS4Y1, RPS5, RPS6, RPS8, RPS9, RPSA, RRBP1, RTCB, RTN3, RTN4, S100A8, S100A9, S100P, SAA1, SAR1A, SAR1B, SARDH, SBSN, SCARB2, SCCPDH, SCP2, SDCCAG8, SDHA, SDHB, SDHC, SDHD, SDSL, SEC13, SEC14L2, SEC22B, SEC23A, SEC24C, SEC24D, SEC31A, SEC61A1, SEC61B, SELENBP1, SELENOO, SERPINA1, SERPINC1, SERPINH1, SF3B1, SFPQ, SFXN1, SHMT1, SHMT2, SIGMAR1, SLC16A1, SLC16A2, SLC25A1, SLC25A10, SLC25A11, SLC25A13, SLC25A15, SLC25A18, SLC25A20, SLC25A3, SLC25A4, SLC25A40, SLC25A5, SLC27A2, SLC27A5, SLC2A1, SLC2A2, SLC37A4, SLC38A3, SLC38A4, SLC39A14, SLC4A1, SLCO1B1, SLCO1B3, SLCO2B1, SLIRP, SND1, SNRPD1, SNRPD2, SNRPD3, SNTB1, SNU13, SNX1, SNX3, SOD1, SOD2, SORBS1, SORBS2, SORD, SPCS1, SPCS2, SPRYD4, SPTA1, SPTAN1, SPTB, SPTBN1, SPTBN2, SQOR, SQSTM1, SREBF1, SRPRA, SRPRB, SSR1, SSR4, ST13, ST6GAL1, STAT1, STAT3, STIM1, STOM, STOML2, STT3A, STT3B, SUCLA2, SUCLG1, SUCLG2, SULT1A1, SULT1A2, SULT1B1, SULT1E1, SULT2A1, SURF4, SYNCRIP, TACO1, TAGLN2, TBL2, TCP1, TECR, TECRL, TF, TFG, TGM2, TGOLN2, THNSL1, TICAM1, TIMM50, TJP2, TKFC, TKT, TLN1, TLR7, TM9SF2, TMBIM6, TMED1, TMED10, TMED2, TMED4, TMED5, TMED7, TMED9, TMEM205, TMEM33, TMEM41B, TMT1A, TMT1B, TMX1, TOMM22, TOMM70, TOR1AIP2, TPI1, TPM1, TPM3, TPMT, TPP1, TPP2, TPT1, TRAP1, TRIM25, TST, TUBA1A, TUBA1B, TUBA1C, TUBA4A, TUBAL3, TUBB, TUBB2A, TUBB3, TUBB4B, TUFM, TXN, TXNDC5, TXNRD2, UBA1, UBE2NL, UCHL3, UGDH, UGP2, UGT1A1, UGT1A3, UGT1A6, UGT1A9, UGT2B10, UGT2B15, UGT2B17, UGT2B4, UGT2B7, UNC5B, UPB1, UPF1, UQCRB, UQCRC1, UQCRC2, UQCRH, UROC1, USO1, USP14, USP5, USP9X, VAMP3, VAPA, VAPB, VARS1, VAT1, VCL, VCP, VDAC1, VDAC2, VDAC3, VIM, VIT, VKORC1, VPREB1, VPS29, VPS35, VTN, WDR1, XRCC6, XYLB, YBX1, YWHAB, YWHAE, YWHAG, YWHAQ, YWHAZ, ZBTB48, ZMYM1
Column: mmc2.xlsx-liver_extract-Gene
Caption: Supplementary Table 2. A list of all detected proteoforms in the human liver extracts after 2-DE and ESI LC-MS/MS

Genes (760): A1CF, ABCD2, ABCD3, ABCF1, ACAA1, ACACA, ACADM, ACADS, ACAT1, ACBD3, ACLY, ACOT1, ACOT7, ACOX1, ACSF2, ACSF3, ACSL3, ACSL4, ACSS2, ACSS3, ACTB, ACTN1, ACTN4, ACY1, ADAR, ADH5, ADK, AFP, AGFG1, AGK, AHCY, AHR, AHSA1, AIFM1, AIFM2, AIMP1, AIMP2, AKAP8, ALDH18A1, ALDH2, ALDH5A1, ALDOA, ALDOC, ALYREF, ANKK1, ANXA4, ANXA5, ANXA6, ANXA7, AP1B1, AP1M1, AP2A1, AP2A2, AP2B1, AP3B1, APEH, APEX1, API5, APMAP, APOB, APOE, ARCN1, ARF3, ARF4, ARF6, ARPC2, ARPC3, ARPC4, ARPC5, ARRB1, ASAH1, ASB16, ASGR1, ASPH, ATG4B, ATP5ME, ATP5MG, ATP5MK, ATP5PD, ATP5PF, ATP5PO, ATRIP, ATXN10, BAG3, BAG6, BANF1, BCAM, BCAP31, BCCIP, BLMH, BLVRB, BOLA2, BPNT1, BTAF1, BUB3, BZW1, C1QBP, C6orf58, CALD1, CALR, CALU, CAND1, CAP1, CAPZB, CBR1, CBX3, CCAR2, CCN6, CCNK, CCS, CCT6A, CD59, CDC37, CDK1, CEBPZ, CELF1, CERS2, CHD4, CHDH, CIAO2B, CISD1, CISD2, CKAP4, CLIC1, CLPX, CLU, CMC2, CNDP2, CNN3, CNPY2, CNPY3, COA3, COPA, COPB1, COPB2, COPE, COPG1, COPS6, COPS7B, COPS8, COPZ1, COQ8A, COX11, COX20, COX5A, COX5B, CPNE1, CPNE3, CPSF3, CPSF6, CPVL, CRIP2, CRK, CRYL1, CSE1L, CSNK2B, CSTF1, CTSA, CUTA, CYB5A, CYB5B, CYCS, DAD1, DARS1, DCXR, DDAH1, DDB1, DDB2, DDOST, DDTL, DDX1, DDX17, DDX18, DDX21, DDX23, DDX3X, DDX42, DDX46, DDX5, DDX6, DECR1, DEK, DEUP1, DHCR7, DHRS2, DHX15, DHX9, DLD, DLEC1, DNAJC3, DNAJC7, DNPEP, DPP3, DPP4, DUT, ECH1, ECI1, ECI2, EEF1A1, EEF1B2, EEF1D, EEF1G, EEF2, EIF1, EIF3A, EIF3B, EIF3C, EIF3D, EIF3E, EIF3F, EIF3G, EIF3H, EIF3I, EIF3J, EIF3K, EIF3L, EIF3M, EIPR1, ELAVL1, ELOC, ELP1, EMC1, ENPP1, EPPK1, ERAP1, ERH, ERO1A, ERP29, ERP44, ESYT1, ETFA, ETFB, ETHE1, EWSR1, FABP1, FABP5, FAS, FBXO2, FDPS, FEN1, FKBP3, FKBP4, FKBP5, FKBP8, FLNA, FLNB, FN1, FN3K, FTCD, FUBP1, FUBP3, FUS, FXN, FXR1, G3BP1, G3BP2, G6PD, GAA, GALE, GALK1, GALM, GAMT, GANAB, GATB, GCAT, GCN1, GCSH, GFPT1, GGH, GLDC, GLOD4, GLRX3, GLRX5, GMDS, GNAS, GNL3, GNPNAT1, GPC3, GPT2, GRHPR, GSPT2, GSTK1, GSTO1, GSX1, GTF2I, H1-0, H2AZ1, HACD3, HADHA, HADHB, HAGH, HAT1, HBB, HCFC1, HDAC2, HDGF, HEBP1, HEBP2, HEXB, HGD, HIBCH, HINT1, HINT2, HK2, HM13, HMGB1, HMGB2, HMGB3, HNMT, HNRNPC, HNRNPD, HNRNPF, HNRNPK, HNRNPL, HNRNPM, HNRNPR, HNRNPU, HPRT1, HSD17B10, HSDL2, HSPA5, HSPA8, HSPA9, HSPB1, HUNK, HYOU1, ICAM1, IDE, IDH3A, IGBP1, IGF2R, IGSF1, IKBIP, ILF2, ILF3, INF2, IPO4, IPO5, IPO7, ISOC1, IST1, ITIH2, ITPA, IWS1, JPH1, KHSRP, KIF5B, KLC4, KPNB1, KTN1, LAGE3, LAMB1, LAMC1, LAP3, LASP1, LDHA, LETM1, LIN7C, LMAN1, LMAN2, LMNA, LMNB1, LMNB2, LMO7, LPP, LSM2, LSM3, MACROH2A2, MAGOHB, MAGT1, MAL2, MANF, MAP2, MAP4, MATR3, MCCC2, MCM2, MCM3, MCM5, MCM6, MCM7, MESD, MGME1, MGST2, MIEN1, MIF, MLEC, MOGS, MOV10, MRM1, MRTO4, MSH2, MSH6, MSMO1, MT-ATP6, MT-CO2, MT-CYB, MTCH2, MYADM, MYH10, MYH9, MYL6, MYL6B, NAA15, NACA, NAP1L4, NASP, NCEH1, NDRG1, NDUFS7, NEDD8, NELFE, NEURL1, NFS1, NFU1, NGDN, NHP2, NIT2, NME1, NME2, NMT1, NOMO2, NONO, NOP2, NOP58, NPC2, NPLOC4, NPM1, NPM3, NQO1, NSF, NSUN2, NUCB1, NUDC, NUDT21, NUDT5, NUP54, NUP85, NUP93, NUTF2, NXN, OAT, OGFR, OLA1, OPLAH, OSBP, OTUB1, P4HA1, P4HB, PA2G4, PABPC1, PABPC4, PABPN1, PAFAH1B1, PAK2, PARK7, PARP1, PCBP1, PCBP2, PCBP3, PCCA, PCCB, PCLO, PCNA, PDCD11, PDCD5, PDCD6, PDE12, PDE4D, PDIA3, PDIA4, PDIA6, PEBP1, PECR, PEG10, PEG3, PELP1, PEPD, PEX14, PFDN2, PFDN6, PGAM1, PGAM5, PGK1, PGM1, PGM3, PGP, PHB1, PHB2, PHGDH, PLCH1, PLEC, PLIN2, PLIN3, PLOD1, PLOD2, PLOD3, PLPBP, PLRG1, PMM2, PNPO, PNPT1, PON2, POTEJ, PPIA, PPIB, PPIL1, PPM1G, PPP1CB, PPP1R12A, PPP1R3A, PPP2R1A, PPP4C, PPT1, PRDX1, PRDX2, PRDX3, PRDX4, PRDX5, PRDX6, PREB, PRKDC, PRMT1, PRPF19, PRPS2, PSMD1, PSMD2, PSMD3, PSMD4, PSMD6, PSMD7, PSMD9, PSME1, PSME2, PSME3, PSMF1, PSPC1, PTBP1, PTPA, PTPRE, PTPRK, PUF60, PYCR2, PYGB, PYGL, PYGM, QDPR, QKI, RAB10, RAB14, RAB18, RAB1A, RAB1B, RAB2A, RAB5A, RAB5C, RAB7A, RAC1, RAD50, RALY, RAN, RBBP4, RBM12, RBM14, RBM25, RBM39, RBM8A, RBMX, RBPMS, RCC1, RCC2, RCN2, RFC2, RGS11, RGS3, RHOA, RHOC, RHOG, RNPS1, RO60, ROCK2, RPN1, RPN2, RRBP1, RRM1, RRP1B, RTCB, RTN3, RTN4, RUVBL1, S100P, SAE1, SAFB, SAFB2, SAMM50, SAR1A, SARDH, SART3, SCFD1, SCN2A, SCP2, SCRIB, SCRN1, SDHA, SDHB, SEC13, SEPTIN7, SEPTIN9, SERPINA1, SET, SETX, SF3A1, SF3B1, SF3B2, SF3B3, SF3B6, SFPQ, SFXN1, SGTA, SHQ1, SKP1, SLC25A10, SLIRP, SMC3, SMU1, SND1, SNRPD1, SNRPD2, SNRPD3, SNTB1, SNX1, SNX5, SPAG1, SPCS1, SPTA1, SPTBN1, SRC, SRPK1, SRPRB, SRRM2, SRRT, SRSF1, SRSF2, SRSF3, SRSF4, SRSF5, SRSF7, SRSF9, SSBP1, SSRP1, STAT3, STAU1, STIP1, STMN1, STOM, STRAP, STRN3, STT3A, STX4, STX7, SUGT1, SULT1A1, SULT2A1, SURF4, SYAP1, SYK, SYNC, SYNPO, TACO1, TAF15, TAPBP, TBCA, TBCB, TBL2, TBL3, TERT, TFAM, TFB1M, TFRC, TGM2, THOP1, TIMM13, TIMM44, TIMM9, TJP2, TKT, TLN1, TMED5, TMED7, TMED9, TMX2, TOMM22, TOMM40, TOP1, TPD52L2, TPM3, TPM4, TPP1, TPR, TPT1, TRA2A, TRA2B, TRAP1, TRIM28, TRMT1, TRMT61A, TRPV3, TSFM, TSPAN6, TTC38, TUFM, TWF1, TWF2, TYRP1, U2AF2, U2SURP, UAP1, UBA1, UBA6, UBE2I, UBE2K, UBE2M, UBE2N, UBE2O, UBR4, UCHL3, UFD1, UGDH, UMPS, UQCR10, UQCRB, UQCRC1, UQCRC2, UQCRH, USO1, VAMP3, VAPA, VAPB, VASP, VAT1, VDAC1, VDAC2, VDAC3, VPS29, VPS35, VPS4B, WASL, WDR1, WDR12, WDR18, WDR3, WDR5, WDR77, XPO1, XPO5, XRCC5, XRCC6, XYLB, ZFR, ZYX
Column: mmc2.xlsx-HepG2_extract-Protein
Caption: Supplementary Table 2. A list of all detected proteoforms in the human liver extracts after 2-DE and ESI LC-MS/MS

Genes (1429): A1CF, A2M, AARS1, ABAT, ABCD3, ABCF1, ABHD14B, ACAA1, ACAA2, ACACA, ACADM, ACADS, ACADSB, ACADVL, ACAT1, ACAT2, ACBD3, ACIN1, ACLY, ACO1, ACO2, ACOT1, ACOT7, ACOX1, ACP1, ACSF2, ACSF3, ACSL3, ACSL4, ACSS2, ACSS3, ACTB, ACTBL2, ACTN1, ACTN4, ACTR1A, ACTR2, ACTR3, ACY1, ADAR, ADH5, ADI1, ADK, AFG2A, AFP, AGFG1, AGK, AGMAT, AGT, AGXT, AHCY, AHNAK, AHR, AHSA1, AIFM1, AIFM2, AIMP1, AIMP2, AK2, AK3, AK4, AKAP8, AKR1A1, AKR1B1, AKR1B10, AKR1B15, AKR1C1, AKR1C2, AKR1C3, AKR7A2, ALB, ALDH16A1, ALDH18A1, ALDH1A1, ALDH1B1, ALDH2, ALDH3A2, ALDH4A1, ALDH5A1, ALDH6A1, ALDH7A1, ALDH9A1, ALDOA, ALDOC, ALYREF, AMOTL2, ANKK1, ANP32A, ANP32B, ANP32E, ANPEP, ANXA4, ANXA5, ANXA6, ANXA7, AP1B1, AP1M1, AP2A1, AP2A2, AP2B1, AP3B1, APEH, APEX1, API5, APMAP, APOB, APOE, APRT, ARCN1, ARF3, ARF4, ARF6, ARFGAP1, ARFGEF3, ARG2, ARHGAP18, ARHGDIA, ARID3A, ARPC1B, ARPC2, ARPC3, ARPC4, ARPC5, ARRB1, ASAH1, ASB16, ASGR1, ASPH, ASPSCR1, ASRGL1, ATAD3A, ATAD3B, ATG4B, ATIC, ATP1A1, ATP1B1, ATP2A2, ATP2B4, ATP5F1A, ATP5F1B, ATP5F1C, ATP5F1D, ATP5ME, ATP5MG, ATP5MK, ATP5PB, ATP5PD, ATP5PF, ATP5PO, ATP6V1A, ATP6V1B2, ATP6V1E1, ATP6V1G1, ATRIP, ATXN10, ATXN2L, BABAM1, BAG3, BAG6, BANF1, BCAM, BCAP31, BCCIP, BCLAF1, BLMH, BLVRA, BLVRB, BOLA2, BPNT1, BSG, BUB3, BZW1, C1QBP, C3, C4A, CACYBP, CAD, CALD1, CALM2, CALR, CALU, CAND1, CANX, CAP1, CAPN1, CAPNS1, CAPRIN1, CAPZA1, CAPZA2, CAPZB, CARHSP1, CARS1, CAST, CAT, CBR1, CBX3, CCAR2, CCNK, CCS, CCT2, CCT3, CCT4, CCT5, CCT6A, CCT7, CCT8, CD59, CDC37, CDK1, CEBPZ, CELF1, CERS2, CES1, CES2, CFL1, CHD4, CHDH, CHMP4A, CHMP4B, CIAO2B, CISD1, CISD2, CKAP4, CKB, CLDN2, CLIC1, CLPX, CLTA, CLTC, CLUH, CMPK1, CNDP2, CNN3, CNP, CNPY2, CNPY3, COA3, COLGALT1, COPA, COPB1, COPB2, COPE, COPG1, COPS6, COPS7B, COPS8, COPZ1, COQ8A, CORO1B, CORO1C, COX11, COX20, COX4I1, COX5A, COX5B, COX7A2, CPNE1, CPNE3, CPOX, CPPED1, CPSF3, CPSF6, CPVL, CRIP2, CRKL, CRYL1, CRYZ, CS, CSE1L, CSNK2A3, CSNK2B, CSTB, CSTF1, CTNNB1, CTNND1, CTPS1, CTPS2, CTSA, CTSB, CTSC, CTSD, CTSH, CTTN, CUTA, CYB5A, CYB5B, CYB5R3, CYCS, DAD1, DAP3, DARS1, DBI, DCTPP1, DCXR, DDAH1, DDB1, DDB2, DDOST, DDT, DDTL, DDX1, DDX17, DDX18, DDX21, DDX23, DDX39A, DDX39B, DDX3X, DDX42, DDX46, DDX5, DDX6, DECR1, DEK, DEUP1, DHCR24, DHCR7, DHRS2, DHX15, DHX9, DIAPH1, DLAT, DLD, DLEC1, DLST, DNAH7, DNAJA1, DNAJA3, DNAJB1, DNAJB11, DNAJC3, DNAJC5, DNAJC7, DNAJC8, DNM1, DNPEP, DPP3, DPP4, DPYSL2, DPYSL4, DPYSL5, DSP, DUSP9, DUT, DYNC1H1, DYNC1I2, DYNC1LI1, DYNLL1, DYNLL2, DYNLRB2, DYNLT1, ECH1, ECHS1, ECI1, ECI2, EEF1A1, EEF1B2, EEF1D, EEF1E1, EEF1G, EEF2, EFTUD2, EHHADH, EIF1, EIF2B4, EIF2S2, EIF2S3, EIF3A, EIF3B, EIF3C, EIF3CL, EIF3D, EIF3E, EIF3F, EIF3G, EIF3H, EIF3I, EIF3J, EIF3K, EIF3L, EIF3M, EIF4A1, EIF4A2, EIF4A3, EIF4B, EIF4E, EIF4G1, EIF4G2, EIF5, EIF5A, EIF5B, EIF6, EIPR1, ELAVL1, ELOC, ELP1, EMC1, EML4, ENO1, ENOPH1, ENPP1, EPB41L2, EPHX1, EPPK1, EPRS1, EPS8L2, ERAP1, ERH, ERLIN1, ERLIN2, ERO1A, ERP29, ERP44, ESD, ESYT1, ETF1, ETFA, ETFB, ETHE1, EWSR1, EZR, FABP1, FABP5, FAH, FAHD2B, FAM114A1, FAM162A, FARSA, FARSB, FASN, FAU, FBL, FBXO2, FDFT1, FDPS, FDXR, FEN1, FGA, FGG, FH, FKBP10, FKBP1A, FKBP3, FKBP4, FKBP5, FKBP8, FLNA, FLNB, FN1, FN3K, FNDC3B, FTCD, FUBP1, FUBP3, FUS, FXN, FXR1, G3BP1, G3BP2, G6PD, GAA, GAL3ST4, GALE, GALK1, GALM, GAMT, GANAB, GAPDH, GART, GATB, GBE1, GCAT, GCLC, GCN1, GCSH, GDI1, GDI2, GFPT1, GFUS, GGH, GK, GK3, GLB1, GLDC, GLG1, GLO1, GLOD4, GLRX3, GLRX5, GLS, GLUD1, GMDS, GMPS, GNAS, GNB4, GNL3, GNPDA2, GNPNAT1, GORASP2, GOT2, GPC3, GPD1, GPI, GPS1, GPT2, GRHPR, GSPT1, GSR, GSS, GSTK1, GSTO1, GTF2F1, GTF2I, GTF3C1, H1-0, H1-3, H1-4, H2AC11, H2AC18, H2AC20, H2AZ1, H2BC11, H2BC12, H2BC18, H2BC26, H3-5, H3C1, H4C1, HACD3, HADHA, HADHB, HAGH, HARS1, HAT1, HBA2, HBB, HCFC1, HDAC2, HDGF, HDGFL2, HDLBP, HEBP1, HEBP2, HEXB, HGD, HIBADH, HIBCH, HINT1, HINT2, HK2, HLA-A, HMGB1, HMGB2, HMGB3, HMGCS1, HNMT, HNRNPA0, HNRNPA1, HNRNPA2B1, HNRNPA3, HNRNPAB, HNRNPC, HNRNPD, HNRNPDL, HNRNPF, HNRNPH1, HNRNPH2, HNRNPH3, HNRNPK, HNRNPL, HNRNPM, HNRNPR, HNRNPU, HNRNPUL1, HNRNPUL2, HPD, HPRT1, HS2ST1, HSD17B10, HSD17B11, HSD17B12, HSD17B2, HSD17B4, HSDL2, HSP90AA1, HSP90AB1, HSP90B1, HSPA1A, HSPA4, HSPA5, HSPA8, HSPA9, HSPB1, HSPD1, HSPE1, HSPH1, HUNK, HYOU1, IARS1, IARS2, ICAM1, IDE, IDH1, IDH2, IDH3A, IER3IP1, IGBP1, IGF2BP1, IGF2BP2, IGF2BP3, IGF2R, IGFBP1, IGSF1, IKBIP, ILF2, ILF3, IMMT, IMPDH2, INF2, IPO4, IPO5, IPO7, IQGAP1, IQGAP2, ISOC1, IST1, ITGA2, ITGB1, ITIH2, ITPA, IWS1, JPH1, KARS1, KHDRBS1, KHSRP, KIF5B, KLC4, KPNA2, KPNA3, KPNA4, KPNB1, KRTCAP2, KTN1, LAGE3, LAMB1, LAMC1, LAP3, LASP1, LCP1, LDHA, LETM1, LETMD1, LGALS1, LGALS3, LIN7C, LMAN1, LMAN2, LMNA, LMNB1, LMNB2, LMO7, LONP1, LPP, LRPAP1, LRPPRC, LRRC47, LRRC59, LSM2, LSM3, LSS, LTA4H, LUC7L2, LUC7L3, LYPLA1, LYPLA2, LYZ, MACROH2A2, MAGOHB, MAGT1, MAL2, MAN2A1, MANF, MAOA, MAOB, MAP2K3, MAP4, MAPK1, MAPK3, MAPRE1, MARCHF6, MARCKS, MAT1A, MAT2A, MATR3, MCCC2, MCM2, MCM3, MCM5, MCM6, MCM7, MDH1, MDH2, MESD, METAP2, MGME1, MGST2, MIEN1, MIF, MIX23, MLEC, MOGS, MOV10, MPST, MRM1, MRPL12, MRPL21, MRPL22, MRPL24, MRPL27, MRPL45, MRPL50, MRPL9, MRPS18A, MRPS23, MRPS27, MRPS7, MRTO4, MSH2, MSH6, MSMO1, MT-ATP6, MT-CO2, MT-ND5, MTCH2, MTHFD1, MTHFD1L, MTTP, MVD, MYADM, MYBBP1A, MYDGF, MYH10, MYH9, MYL12B, MYL6, MYL6B, MYO18A, NAA15, NACA, NADK2, NAGLU, NANS, NAP1L1, NAP1L4, NARS1, NASP, NCEH1, NDRG1, NDUFA12, NDUFA5, NDUFA6, NDUFA9, NDUFAF2, NDUFB3, NDUFB4, NDUFB6, NDUFS1, NDUFS2, NDUFS3, NDUFS4, NDUFS7, NDUFV1, NDUFV3, NECAP1, NEDD8, NELFE, NEU1, NFS1, NFU1, NGDN, NHERF1, NHP2, NIPSNAP1, NIPSNAP2, NIT2, NLN, NME1, NME2, NMT1, NNT, NOMO2, NONO, NOP2, NOP58, NPC2, NPEPPS, NPLOC4, NPM1, NPM3, NQO1, NSF, NSFL1C, NSUN2, NT5C2, NUCB1, NUCLEOLIN, NUDC, NUDT21, NUDT5, NUP155, NUP205, NUP210, NUP54, NUP85, NUP93, NUTF2, NXN, OAT, OGDH, OGFR, OLA1, OPLAH, OSBP, OTUB1, OTULIN, P4HA1, P4HB, PA2G4, PABPC1, PABPC4, PABPN1, PACSIN2, PACSIN3, PAFAH1B1, PAFAH1B3, PAICS, PAK2, PARK7, PARP1, PC, PCBD1, PCBP1, PCBP2, PCBP3, PCCA, PCCB, PCK2, PCLO, PCMT1, PCNA, PCYOX1, PCYT2, PDAP1, PDCD11, PDCD5, PDCD6, PDCD6IP, PDE12, PDE4D, PDHA1, PDHB, PDIA3, PDIA4, PDIA6, PDLIM1, PDLIM5, PDXDC1, PEBP1, PECR, PEG10, PEG3, PELP1, PEPD, PES1, PEX14, PFAS, PFDN2, PFDN6, PFKL, PFN1, PGAM1, PGAM5, PGD, PGK1, PGLS, PGM1, PGM3, PGP, PGRMC1, PGRMC2, PHB1, PHB2, PHGDH, PIH1D1, PIPOX, PITPNA, PITPNB, PKLR, PKM, PLCH1, PLEC, PLIN2, PLIN3, PLOD1, PLOD2, PLOD3, PLPBP, PLRG1, PLS3, PMM2, PNP, PNPO, PNPT1, POLN, PON2, POR, POTEJ, PPA1, PPA2, PPAT, PPIA, PPIB, PPIL1, PPM1G, PPP1CB, PPP1CC, PPP1R12A, PPP2CA, PPP2CB, PPP2R1A, PPP4C, PPT1, PRDX1, PRDX2, PRDX3, PRDX4, PRDX5, PRDX6, PREB, PRKACA, PRKAR1A, PRKAR2A, PRKCSH, PRKDC, PRMT1, PRMT5, PRPF19, PRPF6, PRPF8, PRPS2, PRPSAP1, PRR14L, PSAP, PSAT1, PSMA1, PSMA2, PSMA3, PSMA4, PSMA5, PSMA6, PSMA7, PSMA8, PSMB1, PSMB3, PSMB4, PSMB5, PSMC1, PSMC2, PSMC3, PSMC5, PSMC6, PSMD1, PSMD11, PSMD12, PSMD13, PSMD14, PSMD2, PSMD3, PSMD4, PSMD6, PSMD7, PSMD9, PSME1, PSME2, PSME3, PSMF1, PSPC1, PSPH, PTBP1, PTGES3, PTPA, PTPN1, PTPRE, PTPRK, PUF60, PYCR1, PYCR2, PYGB, PYGL, PYGM, QDPR, QKI, QNG1, QPRT, RAB10, RAB11B, RAB14, RAB18, RAB1A, RAB1B, RAB2A, RAB5A, RAB5C, RAB7A, RAC1, RACK1, RAD23B, RAD50, RALY, RAN, RANBP1, RANBP3, RANGAP1, RARS1, RAVER1, RBBP4, RBM12, RBM14, RBM25, RBM39, RBM8A, RBMX, RBMXL1, RBPMS, RCC1, RCC2, RCN2, RDX, REXO2, RFC2, RGS3, RHOA, RHOC, RHOG, RNH1, RNPEP, RNPS1, RO60, ROCK2, RPA1, RPL10, RPL10A, RPL11, RPL12, RPL13, RPL17, RPL18, RPL19, RPL21, RPL22, RPL23, RPL24, RPL27, RPL27A, RPL30, RPL31, RPL4, RPL5, RPL6, RPL7, RPL7A, RPL8, RPL9, RPLP0, RPLP2, RPN1, RPN2, RPRD1B, RPS10, RPS11, RPS12, RPS13, RPS14, RPS16, RPS17, RPS19, RPS2, RPS20, RPS23, RPS24, RPS25, RPS27A, RPS27L, RPS28, RPS29, RPS3, RPS3A, RPS4X, RPS4Y1, RPS5, RPS6, RPS6KA3, RPS7, RPS8, RPS9, RPSA, RRBP1, RRM1, RRP1B, RRP9, RSL1D1, RTCB, RTN3, RTN4, RTRAF, RUVBL1, RUVBL2, S100A1, S100P, SAE1, SAFB, SAFB2, SAMHD1, SAMM50, SAR1A, SARDH, SARS2, SART3, SCAMP2, SCAMP3, SCARB1, SCCPDH, SCD, SCFD1, SCP2, SCRN1, SDAD1, SDHA, SDHB, SDHC, SEC13, SEC16A, SEC22B, SEC23A, SEC24C, SEC24D, SEC31A, SEPTIN11, SEPTIN7, SEPTIN9, SERBP1, SERPINA1, SERPINB1, SERPINH1, SET, SETSIP, SETX, SF1, SF3A1, SF3B1, SF3B2, SF3B3, SF3B6, SFPQ, SFXN1, SGTA, SH3GLB1, SHMT1, SHMT2, SHQ1, SIRT5, SKP1, SLC16A1, SLC16A3, SLC17A8, SLC25A1, SLC25A10, SLC25A13, SLC25A3, SLC25A4, SLC25A5, SLC25A6, SLC2A1, SLC36A1, SLC39A14, SLC39A4, SLC3A2, SLC7A5, SLIRP, SMC3, SMCHD1, SMU1, SND1, SNRNP200, SNRNP70, SNRPA1, SNRPB, SNRPC, SNRPD1, SNRPD2, SNRPD3, SNRPE, SNRPF, SNTB1, SNU13, SNX1, SNX5, SOD1, SOD2, SORD, SORT1, SPATS2L, SPCS1, SPTA1, SPTAN1, SPTBN1, SPTBN2, SPTLC1, SQOR, SRC, SREBF1, SRM, SRP9, SRPK1, SRPRB, SRRM2, SRRT, SRSF1, SRSF11, SRSF2, SRSF3, SRSF4, SRSF5, SRSF7, SRSF9, SSB, SSBP1, SSR1, SSR3, SSR4, SSRP1, STAT3, STAU1, STIP1, STMN1, STOM, STOML2, STRAP, STRN3, STT3A, STX4, STX7, SUB1, SUCLG1, SUCLG2, SUGT1, SULT1A1, SULT1A3, SULT2A1, SUPT16H, SURF4, SYAP1, SYNCRIP, SYNPO, TACO1, TAF15, TALDO1, TAPBP, TARDBP, TARS1, TBCA, TBCB, TBL2, TBL3, TCERG1, TCP1, TERF2IP, TF, TFAM, TFB1M, TFRC, TGM2, THOP1, THRAP3, THUMPD1, TIMCC, TIMM13, TIMM44, TIMM9, TJP2, TKFC, TKT, TLN1, TM9SF2, TM9SF4, TMED5, TMED7, TMED9, TMEM165, TMEM181, TMEM205, TMEM39A, TMPO, TMT1A, TMX2, TOMM22, TOMM40, TOMM70, TOP1, TOR1AIP1, TP53I3, TPD52L2, TPI1, TPM3, TPM4, TPP1, TPR, TPT1, TRA2A, TRA2B, TRAP1, TRIM28, TRMT1, TRMT61A, TRPV3, TSFM, TSLIG3A, TSLIG3B, TSPAN6, TST, TTC38, TTLL12, TUBA1B, TUBA1C, TUBA8, TUBAL3, TUBB, TUBB2A, TUBB3, TUBB4B, TUBB6, TUFM, TWF1, TWF2, TXN, TXNDC12, TXNDC17, TXNDC5, U2AF2, U2SURP, UAP1, UBA1, UBA2, UBA6, UBE2D3, UBE2I, UBE2K, UBE2L3, UBE2M, UBE2N, UBE2NL, UBE2O, UBE2V1, UBQLN2, UBQLN4, UBR4, UCHL3, UFD1, UGDH, UGGT1, UGP2, UMPS, UQCR10, UQCRB, UQCRC1, UQCRC2, UQCRFS1, UQCRH, USO1, USP11, USP14, USP5, USP7, UTRN, VAMP3, VAPA, VAPB, VARS1, VASP, VAT1, VCL, VCP, VDAC1, VDAC2, VDAC3, VIL1, VKORC1, VPS26A, VPS29, VPS35, VPS4B, VSNL1, WARS1, WASL, WDR1, WDR12, WDR18, WDR3, WDR5, WDR77, XPO1, XPO5, XRCC5, XRCC6, XYLB, YARS1, YBX1, YBX3, YWHAB, YWHAE, YWHAG, YWHAH, YWHAQ, YWHAZ, ZCCHC3, ZFR, ZNF207, ZNF304, ZYX
Column: mmc2.xlsx-HepG2_extract-Gene
Caption: Supplementary Table 2. A list of all detected proteoforms in the human liver extracts after 2-DE and ESI LC-MS/MS

Paper: PMC5430161 (part 1 of 2)
